Paper: PMC5342428
Source: Rummagene, which extracts columns of genes from supplementary tables. Genes are given as human symbols even where the study used another organism, and not in the table's order.

Column: oncotarget-07-55449.nxml--Gene
Caption: Of the 2**3**  Information for the single nucleotide polymorphism (SNPs) genotyped in this studyMTHFRDPYDUMPSABCB1ABCC2ERCC1GSTP1XRCC1
Genes (8): ERCC1, UMPS, XRCC1, DPYD, MTHFR, GSTP1, ABCB1, ABCC2
